Source: Rummagene, which extracts columns of genes from supplementary tables. Genes are given as human symbols even where the study used another organism, and not in the table's order.

Genes (8): BCL6, IFI44L, IFIH1, IL17A, NCR3, PTPRC, S100A8, TNFSF12
Column: fimmu-15-1501783.nxml-Table_1-Methylation_status

Paper: PMC11743643
